Paper: PMC4259114
Source: Rummagene, which extracts columns of genes from supplementary tables. Genes are given as human symbols even where the study used another organism, and not in the table's order.

Column: fonc-04-00344.nxml--Upstream_regulator
Caption: at early time points in primarily two time bins (6–8 and 18–24 h; Table **5**)  Time course of transcription factor RNA expression, comparing H358 mesenchymal–epithelial RNA abundance (log2 ratios)ARID5AATF5ATOH8BHLHE22BHLHE40CHAF1ACHAF1BCITED2CITED4CREB3L1DMBX1DPF1EAF2ELF3ELK3FOXR2FOXS1GPS2GRHL3HIC1HRID2ID3ID4ING3IRF6IRX5ISL1JDP2JUNBKDM5BKDM6AKDM6BLMCD1MECOMMYBMYBL2MYCNCOA5NFATC2NFATC4NME1NR4A1NRLPKNOX2PPARDPPARGC1APRDM13PSMC3PSMC3IPRORARORCRUNX3SAP30SIRT4SIVA1SKILSMAD7SOX2SP6STAT5ATADA2ATCF19TFAP4TGFB1TP53INP1TP73UHRF1VGLL3VSX1YY2ZCCHC12ZFP112ZFP90ZNF180ZNF26ZNF296ZNF367ZNF37AZNF551ZNF620ZNF718ZNF729ZNF775ZNF782
Genes (26): E2F6, EGR1, ESRRA, ETS1, FOXM1, KDM5B, MAX, MYC, NRF1, PPARGC1B, RUVBL1, SIN3A, SMAD7, SMARCA4, SNAI1, SPDEF, STAT3, STAT6, TP53, TRIM24, TSC22D1, TWIST2, USF1, WT1, XBP1, YY1

Column: fonc-04-00344.nxml--Gene_symbol
Genes (85): ARID5A, ATF5, ATOH8, BHLHE22, BHLHE40, CHAF1A, CHAF1B, CITED2, CITED4, CREB3L1, DMBX1, DPF1, EAF2, ELF3, ELK3, FOXR2, FOXS1, GPS2, GRHL3, HIC1, HR, ID2, ID3, ID4, ING3, IRF6, IRX5, ISL1, JDP2, JUNB, KDM5B, KDM6A, KDM6B, LMCD1, MECOM, MYB, MYBL2, MYC, NCOA5, NFATC2, NFATC4, NME1, NR4A1, NRL, PKNOX2, PPARD, PPARGC1A, PRDM13, PSMC3, PSMC3IP, RORA, RORC, RUNX3, SAP30, SIRT4, SIVA1, SKIL, SMAD7, SOX2, SP6, STAT5A, TADA2A, TCF19, TFAP4, TGFB1, TP53INP1, TP73, UHRF1, VGLL3, VSX1, YY2, ZCCHC12, ZFP90, ZNF112, ZNF180, ZNF26, ZNF296, ZNF367, ZNF37A, ZNF551, ZNF620, ZNF718, ZNF729, ZNF775, ZNF782
